Gene lists read by software from the paper's tables and supplementary files (Rummagene). Names were converted to human gene symbols, whatever the organism studied; row order is not kept.

Genes (2235): A1BG, A2M, AAK1, AAMDC, AARS1, AASDHPPT, AASS, ABAT, ABCA8, ABCB10, ABCB6, ABCB7, ABCF1, ABCF3, ABHD10, ABHD11, ABHD14B, ABHD16A, ABI3BP, ABLIM1, ABLIM3, ACAA1, ACAA2, ACAD10, ACAD8, ACAD9, ACADM, ACADS, ACADSB, ACADVL, ACAT1, ACAT2, ACBD5, ACLY, ACO1, ACO2, ACOT1, ACOT11, ACOT13, ACOT9, ACOX2, ACP1, ACSL1, ACSL3, ACSS1, ACSS3, ACTA1, ACTG2, ACTN1, ACTN2, ACTN4, ACTR1A, ACTR2, ACTR3, ACY1, ACYP2, ADA, ADD1, ADD3, ADGRE5, ADH1B, ADH5, ADHFE1, ADI1, ADIPOQ, ADPRHL1, ADPRS, ADSL, ADSS1, AFG3L2, AFM, AGFG1, AGK, AGL, AGRN, AGT, AHCY, AHNAK, AHSA1, AHSG, AIFM1, AIMP1, AIMP2, AIP, AK1, AK2, AK3, AK4, AKAP1, AKAP12, AKAP13, AKAP19, AKR1A1, AKR1B1, AKR1B10, AKR1C3, AKR7A2, ALAD, ALB, ALDH1A1, ALDH1B1, ALDH2, ALDH3A2, ALDH4A1, ALDH5A1, ALDH6A1, ALDH7A1, ALDH9A1, ALDOA, ALDOC, ALPL, AMBP, AMT, ANK2, ANK3, ANKRD1, ANKRD13A, ANKRD2, ANP32A, ANP32B, ANP32E, ANXA1, ANXA11, ANXA2, ANXA3, ANXA4, ANXA5, ANXA6, ANXA7, AOC3, AP2A1, AP2B1, AP4S1, APCS, APEH, APEX1, APMAP, APOA1, APOA4, APOBEC2, APOC3, APOE, APOH, APOM, APOO, APOOL, APP, APPL1, APRT, ARF1, ARF6, ARHGAP1, ARHGAP17, ARHGDIA, ARHGDIB, ARHGEF6, ARIH2, ARL3, ARL6IP5, ARMC1, ARMCX2, ARPC1B, ARPC2, ARPC3, ARPC4, ARPC5, ARPC5L, ARPP19, ARSB, ARVCF, AS3MT, ASAH1, ASB5, ASPH, ATAD1, ATAD3A, ATE1, ATG3, ATIC, ATOX1, ATP1A1, ATP1A2, ATP1A3, ATP1B1, ATP1B3, ATP2A2, ATP2B4, ATP5F1A, ATP5F1B, ATP5F1C, ATP5F1D, ATP5F1E, ATP5IF1, ATP5ME, ATP5MF, ATP5MG, ATP5MJ, ATP5MK, ATP5PB, ATP5PD, ATP5PF, ATP5PO, ATP6AP1, ATP6V0A1, ATP6V1A, ATP6V1B2, ATP6V1D, ATP6V1E1, ATP6V1H, ATPAF1, ATPAF2, AUH, AZGP1, B3GLCT, BAD, BAG2, BAG3, BAG6, BANF1, BAX, BCAM, BCAP29, BCAT2, BCKDHA, BCKDHB, BCKDK, BCL2L13, BCS1L, BDH1, BGN, BKGD, BLMH, BLVRA, BLVRB, BOLA1, BOLA2, BOLA3, BPGM, BPHL, BPNT1, BRK1, BSG, BST2, BTF3, BZW2, C10orf71, C12orf57, C19orf25, C1QBP, C1S, C3, C5, C6orf136, C8A, C8orf82, C9, CA1, CA2, CA3, CA4, CAB39, CACNA2D1, CACYBP, CALD1, CALML3, CALR, CALU, CAMK2B, CAMK2D, CAND1, CAND2, CANX, CAP1, CAP2, CAPN1, CAPN2, CAPNS1, CAPRIN1, CAPZA1, CAPZA2, CAPZB, CARHSP1, CARS2, CASQ2, CAST, CAT, CAV1, CAV3, CAVIN1, CAVIN2, CAVIN3, CAVIN4, CBR1, CBR4, CBX3, CCAR2, CCDC124, CCDC141, CCDC22, CCDC51, CCDC90B, CCT2, CCT3, CCT4, CCT5, CCT6A, CCT7, CCT8, CD14, CD163, CD34, CD36, CD44, CD59, CD63, CD81, CD9, CDC34, CDC37, CDC42, CDC5L, CDH13, CDH2, CDH5, CDIPT, CDK5RAP2, CDK5RAP3, CDKN2C, CDV3, CES1, CES2, CFH, CFI, CFL1, CFL2, CHCHD3, CHCHD4, CHCHD6, CHMP2B, CHMP3, CHMP4A, CHMP5, CHP1, CIAO3, CIAPIN1, CIRBP, CISD1, CISD2, CKAP4, CKAP5, CKB, CKM, CKMT2, CLASP1, CLEC3B, CLGN, CLIC1, CLIC4, CLIC5, CLIP1, CLNS1A, CLPX, CLTA, CLTB, CLTC, CLU, CLUH, CMA1, CMAS, CMBL, CMC1, CMC2, CMPK1, CMYA5, CNDP2, CNN1, CNN3, CNOT1, CNOT12, CNPY2, CNPY4, COA1, COA3, COA6, COASY, COL14A1, COL15A1, COL18A1, COL1A1, COL1A2, COL4A1, COL4A2, COL5A3, COL6A1, COL6A2, COL6A3, COLGALT1, COMMD3, COMMD5, COMMD8, COMT, COMTD1, COPA, COPB1, COPB2, COPG1, COPS2, COPS4, COPS7A, COPS8, COQ10A, COQ3, COQ5, COQ6, COQ7, COQ8A, COQ9, CORO1A, CORO1B, CORO1C, CORO6, COX20, COX4I1, COX5A, COX5B, COX6A1, COX6A2, COX6B1, COX6C, COX7A1, COX7A2, COX7A2L, COX7C, COXFA4, CP, CPA3, CPNE1, CPNE3, CPOX, CPT1B, CPT2, CPVL, CRAT, CRELD1, CRIP2, CRK, CRKL, CRYAB, CRYL1, CRYM, CRYZ, CS, CSDC2, CSDE1, CSE1L, CSK, CSNK1A1, CSNK2A1, CSRP1, CSRP3, CSTB, CTBP1, CTNNA1, CTNNA3, CTNNB1, CTNND1, CTSA, CTSB, CTSD, CTSG, CTSL, CTSZ, CTTN, CUL2, CUL4A, CUL5, CUTA, CXADR, CYB5A, CYB5B, CYB5R1, CYB5R3, CYC1, CYCS, CYFIP1, CYGB, CYRIB, CZIB, D2HGDH, DAD1, DAG1, DAP3, DARS1, DARS2, DBI, DBN1, DBNL, DBT, DCLK1, DCN, DCPH1, DCPS, DCTN1, DCTN2, DCTPP1, DCXR, DDAH1, DDAH2, DDB1, DDOST, DDRGK1, DDT, DDX1, DDX17, DDX39B, DDX3X, DDX5, DDX6, DECR1, DEK, DENR, DES, DFFA, DGLUCY, DHODH, DHRS11, DHRS4, DHRS7B, DHX15, DHX9, DIABLO, DLAT, DLD, DLST, DMAC2L, DMD, DMPK, DMTN, DNAJA1, DNAJA2, DNAJA3, DNAJA4, DNAJB11, DNAJB2, DNAJB4, DNAJB6, DNAJC11, DNAJC8, DNLZ, DNM1L, DNM2, DNM3, DNPEP, DNPH1, DOCK7, DOHH, DPP7, DPT, DPYSL2, DPYSL3, DPYSL5, DRAP1, DSC2, DSG2, DSP, DSTN, DTNA, DTYMK, DUSP3, DUT, DYNC1H1, DYNC1I2, DYNC1LI1, DYNLL2, DYNLRB1, DYNLT1, DYSF, ECH1, ECHDC1, ECHDC2, ECHDC3, ECHS1, ECI1, ECI2, ECM1, ECPAS, ECSIT, EDF1, EEA1, EEF1A1, EEF1A2, EEF1B2, EEF1D, EEF1G, EEF2, EEFSEC, EFHD1, EFHD2, EHD1, EHD2, EHD3, EHD4, EIF2AK2, EIF2S1, EIF2S2, EIF2S3, EIF3A, EIF3B, EIF3C, EIF3E, EIF3F, EIF3G, EIF3J, EIF3K, EIF3L, EIF4A1, EIF4A2, EIF4E, EIF4G1, EIF4G2, EIF4H, EIF5, EIF5A, ELOB, ELOC, EMC1, EMC2, EMC7, EMD, EMILIN1, EMILIN2, EMILIN3, EML2, ENG, ENO1, ENO2, ENO3, ENOPH1, ENPP4, ENSA, ENY2, EPB41L2, EPDR1, EPHX1, EPHX2, EPN1, EPRS1, EPS15, EPS15L1, ERAP1, ERC2, ERMP1, ERO1A, ERP29, ERP44, ESAM, ESD, ESYT1, ESYT2, ETFA, ETFB, ETFDH, ETFRF1, ETHE1, EWSR1, EXOC4, EXOC5, EXOC6B, EXOC7, EXOG, EZR, F11R, F13A1, F2, F9, FABP3, FABP4, FABP5, FAH, FAHD1, FAHD2A, FAM114A1, FAM114A2, FAM162A, FARSA, FARSB, FASN, FASTKD4, FBLIM1, FBLN1, FBLN2, FBLN5, FBN1, FCGRT, FDPS, FDX1, FDX2, FDXR, FECH, FERMT2, FGA, FGB, FGF1, FGG, FH, FHIT, FHL1, FHL2, FILIP1, FIS1, FITM2, FKBP1A, FKBP2, FKBP3, FKBP9, FLG2, FLII, FLNA, FLNB, FLNC, FLOT1, FLOT2, FMC1, FMOD, FN1, FN3K, FNTA, FTH1, FTL, FUBP1, FUNDC2, FUS, FXN, FXR1, FXYD1, G3BP1, G3BP2, G6PD, GAA, GABARAPL2, GALK1, GAMT, GANAB, GAPDH, GARS1, GART, GBE1, GBF1, GC, GCA, GCDH, GCLC, GCN1, GCSH, GDI1, GDI2, GDPGP1, GET3, GFER, GFM1, GGCT, GHITM, GIMAP1, GIMAP4, GJA1, GLG1, GLO1, GLOD4, GLRX, GLRX3, GLRX5, GLS, GLUD1, GLYCTK, GMFB, GNA11, GNAI2, GNAS, GNG12, GNG7, GNL1, GNS, GOLGA4, GORASP2, GOT1, GOT2, GPC1, GPD1, GPD1L, GPD2, GPI, GPNMB, GPT, GPX1, GPX3, GPX4, GRB2, GRHPR, GRPEL1, GRSF1, GSK3B, GSN, GSPT1, GSR, GSS, GSTK1, GSTM2, GSTM3, GSTO1, GSTP1, GUCY1B1, GYG1, GYS1, H1-0, H1-4, H2AC18, H2AZ2, H2BC26, H2BC4, H4C1, HABP4, HACL2, HADH, HADHA, HADHB, HAGH, HARS1, HAX1, HBA1, HBB, HBD, HCCS, HCLS1, HDDC2, HDGF, HDGFL3, HDHD2, HDHD3, HDHD5, HEBP1, HEBP2, HEMK2, HEXA, HEXB, HGS, HHATL, HIBADH, HIBCH, HIKESHI, HINT1, HINT2, HINT3, HK1, HLA-A, HLA-B, HLA-C, HLA-DRA, HMBS, HMGB1, HMGB2, HMGCL, HMGN5, HMOX2, HNRNPA1, HNRNPA2B1, HNRNPA3, HNRNPAB, HNRNPC, HNRNPD, HNRNPDL, HNRNPF, HNRNPH1, HNRNPH3, HNRNPK, HNRNPL, HNRNPM, HNRNPR, HNRNPU, HOMER1, HOOK3, HP, HP1BP3, HPRT1, HPX, HRC, HRG, HSBP1, HSCB, HSD17B10, HSD17B12, HSD17B4, HSD17B8, HSDL1, HSDL2, HSP90AA1, HSP90AB1, HSP90B1, HSPA12A, HSPA12B, HSPA1A, HSPA2, HSPA4, HSPA5, HSPA6, HSPA8, HSPA9, HSPB1, HSPB2, HSPB3, HSPB6, HSPB7, HSPB8, HSPD1, HSPE1, HSPG2, HSPH1, HTRA2, HUWE1, HYOU1, HYPK, IAH1, IARS1, IARS2, IBA57, ICAM1, IDE, IDH1, IDH2, IDH3A, IDH3B, IDH3G, IFFO1, IFI16, IFITM3, IGBP1, IGFBP7, ILF2, ILF3, ILK, IMMT, IMPA1, IMPDH2, INPP1, INPP4B, IPO5, IPO7, IQGAP1, ISCA1, ISCA2, ISCU, ISOC1, ISOC2, IST1, ISYNA1, ITGA6, ITGA7, ITGAV, ITGB1, ITGB1BP2, ITIH1, ITIH2, ITIH4, IVD, JPH2, JPT2, JUP, KANK2, KANK3, KARS1, KCTD12, KGD4, KHDRBS1, KHSRP, KIF5B, KIF5C, KLC1, KNG1, KPNA3, KPNA4, KPNB1, KRT1, KRT10, KRT14, KRT16, KRT2, KRT5, KRT9, KTN1, L2HGDH, LACTB, LACTB2, LAMA2, LAMA4, LAMA5, LAMB1, LAMB2, LAMC1, LAMP1, LAMP2, LAMTOR1, LAMTOR3, LAMTOR5, LANCL1, LAP3, LARP1, LARS1, LARS2, LASP1, LBH, LBP, LCLAT1, LCP1, LDAF1, LDB3, LDHA, LDHB, LDHD, LETM1, LGALS1, LGALS3, LGALS3BP, LGALS8, LGALSL, LIMCH1, LIMD1, LIMS1, LMAN1, LMAN2, LMCD1, LMNA, LMNB1, LMO7, LMOD2, LNPEP, LNPK, LPL, LPP, LRG1, LRP1, LRPAP1, LRPPRC, LRRC14B, LRRC20, LRRC39, LRRC40, LRRC47, LRRC59, LRRFIP1, LRRFIP2, LRSAM1, LSM1, LSM3, LSM8, LSS, LTA4H, LTBP1, LUM, LYPLA1, LYPLA2, LYPLAL1, LYRM7, LYZ, LZIC, M6PR, MACROD1, MACROH2A1, MAIP1, MAN2B1, MAN2C1, MANF, MAOA, MAOB, MAP1B, MAP1S, MAP2K1, MAP2K2, MAP2K4, MAP3K20, MAP4, MAP7D1, MAPDA, MAPK1, MAPK14, MAPK3, MAPKAPK3, MAPRE1, MAPT, MARCKS, MAT2A, MAT2B, MATR3, MAVS, MB, MCAM, MCCC1, MCCC2, MCEE, MCRIP1, MDH1, MDH2, ME1, ME2, ME3, MEAK7, MECP2, MECR, MEMO1, METAP2, MFF, MFGE8, MFN1, MFN2, MGLL, MGST3, MICOS13, MIEN1, MIMS2, MIPEP, MIX23, MLIP, MLYCD, MMAB, MMRN2, MMUT, MOB1B, MOCS1, MOCS2, MOGS, MPC1, MPC2, MPDU1, MPI, MPST, MRC2, MRPL1, MRPL11, MRPL13, MRPL15, MRPL17, MRPL19, MRPL21, MRPL28, MRPL34, MRPL38, MRPL39, MRPL4, MRPL40, MRPL41, MRPL43, MRPL44, MRPL46, MRPL47, MRPL49, MRPL50, MRPL53, MRPL55, MRPL9, MRPS11, MRPS16, MRPS18B, MRPS2, MRPS21, MRPS22, MRPS23, MRPS25, MRPS26, MRPS27, MRPS28, MRPS30, MRPS31, MRPS33, MRPS34, MRPS35, MRPS5, MRPS6, MRPS7, MRPS9, MRRF, MSI2, MSN, MSRA, MSRB2, MSRB3, MT-ATP6, MT-ATP8, MT-CO1, MT-CO2, MT-CYB, MT-ND1, MT-ND2, MT-ND4, MT-ND5, MTAP, MTARC2, MTCH1, MTCH2, MTDH, MTFR1L, MTHFD1, MTHFD2L, MTIF2, MTIF3, MTOR, MTPN, MTR, MTUS2, MTX1, MTX2, MUSTN1, MVP, MXRA7, MYADM, MYBPC3, MYCBP, MYDGF, MYG1, MYH1, MYH10, MYH11, MYH13, MYH14, MYH4, MYH6, MYH7, MYH9, MYL2, MYL3, MYL4, MYL5, MYL6, MYL6B, MYL7, MYL9, MYLK3, MYO18A, MYO18B, MYO1C, MYOM1, MYOM2, MYOM3, MYOZ2, MYPN, MYZAP, NAA25, NACA, NAE1, NAGK, NAMPT, NANS, NAP1L1, NAP1L4, NAPA, NAPG, NAPRT, NARS1, NASP, NAXD, NAXE, NCAM1, NCEH1, NCSTN, NDE1, NDRG1, NDRG2, NDRG3, NDRG4, NDUFA1, NDUFA10, NDUFA11, NDUFA12, NDUFA13, NDUFA2, NDUFA3, NDUFA5, NDUFA6, NDUFA7, NDUFA8, NDUFA9, NDUFAB1, NDUFAF1, NDUFAF2, NDUFAF3, NDUFAF4, NDUFAF5, NDUFAF6, NDUFAF7, NDUFB1, NDUFB10, NDUFB11, NDUFB2, NDUFB3, NDUFB4, NDUFB5, NDUFB6, NDUFB7, NDUFB8, NDUFB9, NDUFC1, NDUFC2, NDUFS1, NDUFS2, NDUFS3, NDUFS4, NDUFS5, NDUFS6, NDUFS7, NDUFS8, NDUFV1, NDUFV2, NDUFV3, NEBL, NEDD8, NEFL, NEK7, NEK9, NELFA, NELFB, NENF, NES, NEXN, NFS1, NFU1, NHERF1, NHERF2, NHLRC2, NIBAN1, NIBAN2, NID1, NID2, NIF3L1, NIPSNAP1, NIPSNAP2, NIPSNAP3A, NIPSNAP3B, NIT1, NIT2, NLN, NLRX1, NME1, NME2, NME3, NMNAT3, NNT, NOL3, NONO, NPEPL1, NPEPPS, NPLOC4, NPM1, NPTN, NQO2, NRAP, NRBP1, NRP1, NSFL1C, NT5C, NT5C2, NT5C3A, NT5DC1, NTMT1, NUBP1, NUBP2, NUBPL, NUCB1, NUCB2, NUCLEOLIN, NUDC, NUDCD2, NUDT16, NUDT19, NUDT4, NUDT6, NUDT8, NUDT9, NUMA1, NUP43, NUTF2, OBSCN, OCIAD1, OGA, OGDH, OGN, OLA1, OMA1, OPA1, OPA3, OPLAH, OPTN, ORM1, ORM2, OSTF1, OTUB1, OXCT1, OXSM, OXSR1, P4HA1, P4HB, PA2G4, PABPC4, PACS1, PACSIN2, PACSIN3, PAFAH1B1, PAFAH1B2, PAFAH1B3, PAIP1, PAK2, PALLD, PALM, PALM2AKAP2, PALMD, PANK4, PARK7, PARP1, PARS2, PARVA, PARVB, PBDC1, PBXIP1, PCBD1, PCBD2, PCBP1, PCBP2, PCCA, PCCB, PCDH1, PCMT1, PCNP, PCYOX1, PCYT1A, PCYT2, PDAP1, PDCD10, PDCD5, PDCD6, PDCD6IP, PDCL3, PDE12, PDE1C, PDE3A, PDHA1, PDHB, PDHX, PDIA3, PDIA4, PDIA6, PDK1, PDK2, PDK4, PDLIM1, PDLIM3, PDLIM5, PDLIM7, PDP1, PDPR, PDXK, PDXP, PEA15, PEBP1, PEF1, PEPD, PERM1, PEX14, PFAS, PFDN1, PFDN2, PFDN4, PFDN5, PFDN6, PFKFB2, PFKL, PFKM, PFKP, PFN1, PFN2, PGAM1, PGAM2, PGD, PGK1, PGK2, PGLS, PGM1, PGM2, PGM5, PGP, PGRMC1, PGRMC2, PHB1, PHB2, PHGDH, PHPT1, PHYKPL, PI4K2A, PIN1, PIN4, PIP4K2C, PITPNA, PITPNB, PITRM1, PKIA, PKLR, PKM, PKP2, PLCL1, PLCXD3, PLEC, PLG, PLGRKT, PLIN3, PLIN4, PLPBP, PLS3, PLXDC1, PLXDC2, PMPCA, PMPCB, PMVK, PNKD, PNPO, PNPT1, PODXL, POF1B, PON1, POPDC1, POPDC2, POR, POU2F1, PPA1, PPA2, PPCS, PPFIBP1, PPIA, PPIB, PPIC, PPIF, PPIL1, PPIL3, PPM1A, PPM1F, PPM1K, PPME1, PPP1R12A, PPP1R12B, PPP1R12C, PPP1R13L, PPP1R14B, PPP1R14C, PPP1R1A, PPP1R1C, PPP1R7, PPP2CB, PPP2R1A, PPP2R2A, PPP2R5A, PPP2R5D, PPP2R5E, PPP5C, PPP6R3, PPT1, PPTC7, PRCP, PRDX1, PRDX2, PRDX3, PRDX4, PRDX5, PRDX6, PRELP, PREP, PREPL, PRKAA2, PRKAB2, PRKACA, PRKACB, PRKAR1A, PRKAR2A, PRKAR2B, PRKCSH, PRKDC, PRKRA, PRMT1, PRNP, PROB1, PRPH, PRPS1, PRUNE1, PRXL2A, PSAP, PSIP1, PSMA1, PSMA2, PSMA3, PSMA4, PSMA5, PSMA6, PSMA7, PSMB1, PSMB10, PSMB2, PSMB3, PSMB4, PSMB5, PSMB6, PSMB7, PSMC1, PSMC2, PSMC3, PSMC4, PSMC5, PSMC6, PSMD1, PSMD10, PSMD11, PSMD12, PSMD13, PSMD2, PSMD3, PSMD4, PSMD5, PSMD6, PSMD7, PSMD8, PSMD9, PSME1, PSME2, PSPC1, PTBP1, PTCD3, PTER, PTGDS, PTGES2, PTGR1, PTGR2, PTGR3, PTK2, PTMS, PTPA, PTPN11, PTRH2, PTRHD1, PUDP, PURA, PVR, PXDN, PXN, PYGB, PYGM, QARS1, QDPR, QKI, RAB10, RAB11B, RAB11FIP5, RAB12, RAB14, RAB18, RAB21, RAB2A, RAB3GAP1, RAB5B, RAB5C, RAB7A, RAB9B, RABEP1, RABGAP1L, RAC1, RACK1, RAD23A, RAD23B, RALA, RALB, RAN, RANBP1, RAP1A, RARS1, RASIP1, RBBP7, RBM3, RBM8A, RBP1, RBPMS, RBPMS2, RCN1, RCSD1, RDH13, RDH14, RDX, REEP5, REPS1, RETN, REXO2, RHOT1, RIC8A, RIDA, RILP, RMDN1, RMND1, RNASEH2A, RNH1, RNPEP, RO60, RPA3, RPAP3, RPL10A, RPL11, RPL12, RPL13, RPL13A, RPL14, RPL15, RPL17, RPL18, RPL19, RPL23, RPL23A, RPL24, RPL27, RPL27A, RPL31, RPL34, RPL35, RPL35A, RPL4, RPL5, RPL6, RPL7, RPL7A, RPL8, RPL9, RPLP0, RPLP1, RPLP2, RPN1, RPN2, RPRD1B, RPS10, RPS12, RPS13, RPS14, RPS15A, RPS16, RPS17, RPS18, RPS19, RPS2, RPS20, RPS21, RPS24, RPS25, RPS27A, RPS28, RPS3, RPS3A, RPS4X, RPS5, RPS6KA3, RPS6KA4, RPS7, RPS8, RPS9, RPSA, RRAD, RRAS, RRBP1, RRP9, RSU1, RTCA, RTCB, RTN3, RTN4, RTN4IP1, RTRAF, RUVBL1, RUVBL2, RYR2, S100A1, S100A10, S100A11, S100A13, S100A16, S100A4, S100A8, S100A9, S100B, SAA1, SACM1L, SAE1, SAFB, SAMD9L, SAMHD1, SAMM50, SAP18, SAR1A, SAR1B, SARNP, SARS1, SARS2, SBDS, SCARB2, SCCPDH, SCFD1, SCO1, SCOC, SCP2, SCRIB, SCRN1, SCRN3, SDC2, SDCBP, SDHA, SDHAF2, SDHB, SDHC, SDHD, SDR39U1, SEC11A, SEC22B, SEC23A, SEC24B, SEC24C, SELENBP1, SELENOW, SEPHS1, SEPTIN10, SEPTIN2, SEPTIN7, SEPTIN9, SERBP1, SERPINA1, SERPINA3, SERPINA4, SERPINA7, SERPINB1, SERPINB8, SERPINB9, SERPINC1, SERPIND1, SERPINF1, SERPINF2, SERPING1, SERPINH1, SET, SETD7, SF1, SF3A3, SF3B1, SF3B2, SFPQ, SFXN1, SFXN4, SGCA, SGCB, SGCD, SGCG, SGTA, SH3BGR, SH3BGRL, SH3BGRL3, SH3GLB1, SH3GLB2, SH3KBP1, SHMT2, SIAE, SIRT2, SIRT3, SIRT5, SKP1, SLC12A7, SLC16A1, SLC16A7, SLC1A3, SLC25A11, SLC25A12, SLC25A20, SLC25A24, SLC25A3, SLC25A4, SLC25A46, SLC25A5, SLC25A6, SLC27A1, SLC27A6, SLC2A4, SLC35A4, SLC39A14, SLC3A2, SLC44A2, SLC4A1, SLC4A3, SLC8A1, SLIRP, SLK, SLMAP, SMIM20, SMPX, SMTN, SMU1, SMYD1, SNAP23, SNAP29, SNCA, SNCG, SND1, SNF8, SNRNP70, SNRPD2, SNRPD3, SNRPE, SNTA1, SNTB2, SNU13, SNX1, SNX12, SNX2, SNX21, SNX3, SOD1, SOD2, SOD3, SORBS1, SORBS2, SORD, SP100, SPAG7, SPARC, SPARCL1, SPATA20, SPEG, SPG7, SPHKAP, SPON1, SPR, SPRYD4, SPTAN1, SPTB, SPTBN1, SQOR, SQSTM1, SRI, SRL, SRP14, SRRT, SRSF1, SRSF2, SRSF3, SRSF7, SRSF9, SSB, SSBP1, SSR1, SSR4, ST13, STAT3, STAU1, STBD1, STIP1, STMN1, STOM, STOML2, STRAP, STRN, STT3A, STUB1, STX12, STX16, STX4, STX7, STX8, STXBP3, SUB1, SUCLA2, SUCLG1, SUCLG2, SUGT1, SULT1A1, SULT1A3, SUMF2, SUMO1, SUN1, SUN2, SUOX, SUPV3L1, SVIL, SYNCRIP, SYNE1, SYNE2, SYNGR2, SYNM, SYNPO, SYNPO2, SYNPO2L, SYPL1, TACC2, TAF15, TAGLN, TAGLN2, TALDO1, TANGO2, TARDBP, TATDN1, TATDN3, TAX1BP3, TBC1D1, TBC1D17, TBC1D4, TBCA, TBCB, TBCD, TBCE, TCAP, TCOF1, TCP1, TESC, TF, TFAM, TFG, TFRC, TGFB1I1, TGFBI, TGM2, THBS4, THOP1, THSD4, THTPA, THYN1, TICAM2, TIMCC, TIMM13, TIMM21, TIMM29, TIMM44, TIMM50, TIMM8A, TIMM8B, TIMM9, TIMMDC1, TINAGL1, TIPRL, TJP1, TJP2, TKFC, TKT, TLN1, TLN2, TMED1, TMED10, TMED9, TMEM109, TMEM11, TMEM126A, TMEM143, TMEM205, TMEM245, TMEM256, TMEM65, TMLHE, TMOD1, TMOD3, TMPO, TMSB4X, TMX3, TMX4, TNNC1, TNNI3, TNNT2, TNPO1, TNS1, TNS2, TNXB, TOLLIP, TOM1, TOM1L2, TOMM20, TOMM22, TOMM5, TOMM70, TOR1AIP1, TP53I3, TPD52, TPD52L2, TPI1, TPM1, TPM2, TPM3, TPM4, TPP1, TPP2, TPPP, TPPP3, TPR, TPSAB1, TPT1, TRAP1, TRAPPC3, TRDN, TRIAP1, TRIM25, TRIM54, TRIP10, TRMT10C, TRMT112, TSC22D1, TSFM, TSG101, TSLIG3A, TSN, TSSC4, TST, TTC1, TTC38, TTC7B, TTN, TTR, TUBA1C, TUBA4A, TUBA8, TUBB, TUBB2B, TUBB3, TUBB4B, TUBB6, TUBGCP2, TUFM, TWF2, TXLNB, TXN, TXN2, TXNDC12, TXNDC17, TXNDC5, TXNIP, TXNL1, TXNRD1, TXNRD2, TYMP, UBA1, UBAC1, UBE2A, UBE2B, UBE2H, UBE2I, UBE2K, UBE2L3, UBE2M, UBE2N, UBE2O, UBE2R2, UBE2V1, UBE2Z, UBL4A, UBQLN1, UBR4, UBXN1, UBXN6, UCHL3, UCHL5, UFC1, UFD1, UFM1, UGGT1, UGP2, UNC45B, UPF1, UQCC2, UQCC4, UQCR10, UQCR11, UQCRB, UQCRC1, UQCRC2, UQCRFS1, UQCRH, UQCRQ, URM1, UROD, USO1, USP10, USP14, USP19, USP47, USP5, USP7, UTRN, VAMP3, VAPA, VAPB, VARS1, VASP, VAT1, VBP1, VCAN, VCL, VCP, VDAC1, VDAC2, VDAC3, VIM, VLDLR, VPS13A, VPS25, VPS26A, VPS26C, VPS29, VPS35, VPS45, VPS4A, VTN, VWA1, VWA8, VWF, WARS1, WASF2, WASHC5, WDR1, WFS1, XIRP1, XIRP2, XPNPEP1, XPO1, XRCC5, XRCC6, YAP1, YARS1, YARS2, YBX3, YKT6, YWHAB, YWHAE, YWHAG, YWHAH, YWHAQ, YWHAZ, ZC3H15, ZYG11B, ZYX
Column: ACEL-24-e70219-s003.xlsx-de_male_old_young-Unnamed_0; ACEL-24-e70219-s003.xlsx-de_female_old_young-Unnamed_0

Genes (723): A1BG, AASDHPPT, ABAT, ABHD10, ABLIM3, ACADSB, ACAT2, ACO1, ACOT1, ACSL3, ACTG2, ACTN2, ADH5, ADI1, ADPRS, AFM, AHCY, AHSG, AIP, AK1, AK4, AKR1B10, AKR7A2, ALB, ALDH1A1, ALDH1B1, ALDH4A1, ALDH6A1, ALDH7A1, ALDH9A1, ALDOC, ANK3, ANKRD13A, ANXA3, ANXA4, ANXA6, AP2A1, APCS, APOA1, APOC3, APOE, APOH, APOM, APOO, APPL1, ARHGAP1, ARHGAP17, ARHGDIA, ARIH2, ARPC3, ARPP19, ARSB, ASAH1, ATAD3A, ATOX1, ATP1A1, ATP2A2, ATP5F1D, ATP5IF1, ATP5PD, ATP5PF, ATP6V1A, ATP6V1D, ATPAF1, AZGP1, BAD, BCAT2, BDH1, BLVRA, BOLA1, BOLA2, BOLA3, BPHL, BST2, C10orf71, C12orf57, C19orf25, C1QBP, CA4, CACYBP, CALD1, CALML3, CAND1, CAPN1, CARHSP1, CAST, CAV1, CAVIN2, CCAR2, CCDC51, CDH2, CDKN2C, CDV3, CFH, CFI, CHCHD3, CHCHD6, CIAO3, CISD2, CKB, CKM, CKMT2, CLASP1, CLTA, CLTB, CLU, CMBL, CMC2, CMPK1, CNDP2, CNPY2, CNPY4, COA3, COA6, COL14A1, COL18A1, COL1A1, COMMD3, COMMD5, COPA, COPB1, COQ9, CORO1B, CORO1C, COX5A, COX5B, COX6B1, CP, CPNE1, CPNE3, CRYL1, CRYM, CRYZ, CSDC2, CSE1L, CSNK1A1, CSTB, CTBP1, CTSB, CTSD, CTSG, CTSL, CTSZ, CTTN, CUL4A, CUTA, CYC1, DAG1, DBI, DCLK1, DCTN1, DCXR, DDAH1, DDOST, DDRGK1, DDX1, DDX39B, DDX3X, DFFA, DHODH, DHRS4, DIABLO, DMD, DMTN, DNAJA4, DNAJB11, DNAJB4, DNAJB6, DNPEP, DNPH1, DPP7, DPYSL2, DPYSL5, DSTN, DTNA, DUSP3, DYSF, ECHDC3, ECPAS, EDF1, EEF1G, EEFSEC, EFHD2, EIF2S2, EIF2S3, EIF3A, EIF4A1, EIF4G2, EMD, EMILIN3, EML2, ENSA, EPDR1, EPN1, ERAP1, ERMP1, ERP44, ESD, ESYT2, EXOC5, EXOC7, F2, FABP3, FAH, FAM114A2, FAM162A, FBLN5, FDX1, FDX2, FHIT, FHL1, FIS1, FKBP1A, FKBP3, FLNC, FLOT1, FLOT2, FMC1, FN1, FNTA, FTL, FXN, GAPDH, GARS1, GCLC, GDPGP1, GLOD4, GLRX, GLRX5, GNL1, GOT1, GOT2, GPD1L, GPI, GPNMB, GPX1, GPX4, GSS, GSTM3, GYG1, H1-0, H1-4, H4C1, HADH, HAGH, HDDC2, HDGF, HDGFL3, HDHD2, HEBP2, HEMK2, HEXB, HHATL, HINT1, HINT2, HK1, HNRNPA1, HNRNPC, HNRNPR, HNRNPU, HOOK3, HPRT1, HPX, HRC, HRG, HSD17B8, HSPA4, HSPA6, HSPA8, HSPE1, HSPG2, HSPH1, HUWE1, HYOU1, HYPK, IAH1, IARS2, IDH3A, IDH3B, IDH3G, ILF2, ILF3, IMPDH2, IPO5, IPO7, ISCU, ISYNA1, ITGAV, ITGB1BP2, ITIH1, ITIH2, ITIH4, KGD4, KIF5B, KNG1, KPNA3, LAMA2, LAMTOR1, LAMTOR3, LAMTOR5, LARS1, LDHB, LDHD, LGALSL, LMCD1, LMOD2, LRPAP1, LRRC20, LRRC59, LRSAM1, LTA4H, LYPLA2, LYPLAL1, LZIC, MACROD1, MACROH2A1, MAOB, MAP2K1, MAP4, MAPK1, MAPT, MAT2A, MAT2B, MATR3, MB, MCCC2, MDH1, ME1, ME2, MFGE8, MFN1, MICOS13, MIEN1, MOB1B, MOCS1, MRPL13, MRPL15, MRPL9, MRPS11, MRRF, MSRA, MSRB2, MSRB3, MT-ATP6, MT-CO1, MT-ND1, MTARC2, MTCH1, MTCH2, MTHFD2L, MTIF3, MTOR, MTUS2, MTX2, MVP, MXRA7, MYBPC3, MYG1, MYH14, MYH4, MYH6, MYL2, MYL3, MYLK3, MYO18A, MYOM1, MYOM2, MYOM3, MYOZ2, NAA25, NAGK, NAXE, NDE1, NDRG1, NDRG3, NDUFA2, NDUFA5, NDUFA7, NDUFA8, NDUFAB1, NDUFAF2, NDUFAF3, NDUFAF4, NDUFAF5, NDUFAF7, NDUFB1, NDUFB10, NDUFB2, NDUFB8, NDUFB9, NDUFC1, NDUFS1, NDUFS4, NDUFS6, NDUFS7, NDUFV2, NDUFV3, NEBL, NEK7, NENF, NFS1, NHERF1, NHERF2, NIBAN1, NID1, NIF3L1, NIPSNAP1, NIPSNAP2, NIPSNAP3B, NIT2, NME3, NNT, NOL3, NONO, NRAP, NUCB1, NUDT6, NUDT9, NUMA1, NUTF2, OBSCN, OCIAD1, OGA, OGDH, OXCT1, OXSM, OXSR1, P4HA1, PA2G4, PACSIN3, PAFAH1B2, PALLD, PALM, PALMD, PARK7, PARP1, PARVA, PBXIP1, PCBD1, PCBD2, PCNP, PDAP1, PDCD10, PDCD5, PDCL3, PDHA1, PDHB, PDHX, PDK1, PDLIM1, PDLIM3, PDLIM5, PDPR, PDXK, PEBP1, PEF1, PEX14, PFDN1, PFDN2, PFDN4, PFDN6, PFKL, PGAM1, PGK1, PGK2, PHPT1, PIN4, PIP4K2C, PITPNB, PKIA, PLCXD3, PLEC, PLGRKT, PLPBP, PODXL, PON1, PPFIBP1, PPIB, PPM1K, PPP1R12B, PPP1R12C, PPP1R14C, PPP1R1A, PPP1R1C, PPP2R5E, PPP5C, PPT1, PPTC7, PRDX2, PRKCSH, PRKDC, PRNP, PRPS1, PSAP, PSMA2, PSMA3, PSMA4, PSMA6, PSMB1, PSMB2, PSMB4, PSMB5, PSMB6, PSMC2, PSMC3, PSMC5, PSMD1, PSMD11, PSMD12, PSMD2, PSMD5, PSMD8, PSMD9, PTBP1, PTGDS, PTGR2, PTMS, PTPN11, PYGM, QARS1, RAB18, RAB21, RAB3GAP1, RAB7A, RABGAP1L, RAC1, RAD23B, RAN, RARS1, RBPMS2, RCSD1, REXO2, RHOT1, RIDA, RNASEH2A, RO60, RPA3, RPL10A, RPL11, RPL12, RPL13, RPL13A, RPL14, RPL15, RPL17, RPL18, RPL23, RPL24, RPL27, RPL27A, RPL31, RPL35, RPL35A, RPL4, RPL5, RPL6, RPL7, RPL8, RPL9, RPLP0, RPN1, RPN2, RPRD1B, RPS13, RPS14, RPS15A, RPS16, RPS17, RPS2, RPS20, RPS24, RPS25, RPS3, RPS3A, RPS4X, RPS5, RPS9, RRP9, RTCB, S100A1, S100A16, SAA1, SARS1, SBDS, SCARB2, SCOC, SCP2, SCRN1, SDHAF2, SDHC, SDHD, SEC11A, SEC23A, SERPINC1, SERPIND1, SERPING1, SERPINH1, SF3A3, SF3B1, SH3GLB1, SIAE, SIRT5, SKP1, SLC16A1, SLC25A12, SLC35A4, SLC4A3, SLIRP, SMPX, SMTN, SMU1, SNAP23, SNAP29, SNCA, SNCG, SND1, SNRNP70, SNRPD2, SNRPD3, SNTA1, SNX3, SOD1, SOD2, SOD3, SPAG7, SPARCL1, SPR, SPRYD4, SPTAN1, SPTB, SPTBN1, SQOR, SRSF3, SSBP1, ST13, STT3A, STX8, SUCLA2, SUCLG1, SULT1A3, SUN1, SUOX, SYNCRIP, SYNGR2, TAF15, TANGO2, TARDBP, TBC1D1, TBCA, TBCD, TCOF1, TF, TFAM, THBS4, TIMM13, TIMM9, TINAGL1, TKFC, TLN2, TMED10, TMED9, TMEM143, TMEM256, TMLHE, TMOD1, TMSB4X, TNNC1, TNNI3, TNNT2, TNPO1, TOLLIP, TOMM5, TOMM70, TP53I3, TPD52, TPD52L2, TPI1, TPM1, TPM2, TPP1, TPPP, TPR, TRIAP1, TRMT112, TSC22D1, TSFM, TSN, TSSC4, TTC1, TTN, TTR, TUBA8, TWF2, TXNRD1, UBA1, UBAC1, UBE2K, UBL4A, UBQLN1, UGP2, UQCC2, UQCC4, UQCR11, UQCRB, UQCRC1, UQCRH, URM1, USP19, USP47, UTRN, VAMP3, VAPB, VARS1, VLDLR, VPS26A, VPS45, VTN, WASHC5, WFS1, XIRP1, XIRP2, YWHAE, ZC3H15
Column: ACEL-24-e70219-s015.xlsx-Table_S4-Unnamed_0

Paper: PMC12610413 (part 1 of 3)
